Gene lists read by software from the paper's tables and supplementary files (Rummagene). Names were converted to human gene symbols, whatever the organism studied; row order is not kept.

Genes (7): COL1A1, GAPDH, HGF, IL6, MMP2, MMP9, TIMP1
Column: 41598_2020_Article_76034.nxml--Gene
Caption: Total RNA was extracted from lungs of mice at 2**1**  Primers used in the qPCR analysesMMP-2MMP-9TIMP-1TIMP-2COL1A1HGFIL-1βIL-6IL-12TNF-αGAPDH

Paper: PMC7642430
